Source: Rummagene, which extracts columns of genes from supplementary tables. Genes are given as human symbols even where the study used another organism, and not in the table's order.

Genes (5): CD27, CD4, CD8A, CX3CR1, PTPRC
Column: jitc-13-1-s002.pdf-4-ANTIBODY

Paper: PMC11784231
